Paper: PMC12335387
Gene lists read by software from the paper's tables and supplementary files (Rummagene). Names were converted to human gene symbols, whatever the organism studied; row order is not kept.

Column: 726_2025_Article_3472.nxml-Table_2-Regulatory_factors
Genes (6): EGFR, KAT2B, PALM2AKAP2, PRRT2, STK26, WWP1
